Source: Rummagene, which extracts columns of genes from supplementary tables. Genes are given as human symbols even where the study used another organism, and not in the table's order.

Genes (9): ALKBH5, WTAP, FTO, IGF2BP2, YTHDC1, METTL14, HNRNPA2B1, METTL3, YTHDF1
Column: ad-15-4-1447.nxml-Table_1-m6A_regulator

Paper: PMC11272212
